Gene lists read by software from the paper's tables and supplementary files (Rummagene). Names were converted to human gene symbols, whatever the organism studied; row order is not kept.

Genes (495): COL4A5, MMGT1, VCF2, G6PD, RBM10, WDR44, FAM133A, ZXDA, ACSL4, TIMP1, DYNLT3, BRCC3, OFD1, WDR45, NKAP, XK, MAOA, FANCB, PAK3, PLP1, SLC10A3, NLGN4X, SPIN3, PABPC5, SLC25A53, BEX1, ZNF81, PRRG3, RENBP, UXT, MID1IP1, FAM3A, GEMIN8, CCNQ, PRPS1, ZNF185, SATL1, EGFL6, MCTS1, SOWAHD, TMEM187, CAPN6, CXorf38, PCDH11X, SCML2, ARMCX3, AMER1, SYP, F8, NRK, RGN, GDI1, PNMA6A, ATP11C, TSPYL2, TAF1, RTL8B, PRPS2, SLC7A3, KLHL34, DGKK, PLCXD1, WDR13, UTP14A, IGSF1, HMGB3, MAGED1, PIR, FAM50A, ALG13, STARD8, RAB33A, ZXDB, SNX12, PIGA, HS6ST2, RRAGB, HNRNPH2, SMARCA1, HCCS, FLNA, MAGEB2, BEX5, NBDY, C1GALT1C1, FGD1, L1CAM, TMLHE, RPS6KA3, TMEM47, NXT2, HAUS7, SLC9A6, HTATSF1, KIF4A, PLS3, IL13RA1, PCDH19, MOSPD2, SMIM10L2A, AMOT, BCAP31, GRIPAP1, HTR2C, CNKSR2, RPL10, STS, COX7B, RPS6KA6, EBP, RP2, ARHGEF9, ZBED1, MED12, ZNF275, GRPR, NAP1L3, CTPS2, FHL1, TCEAL2, MPP1, TBC1D25, SSR4, THOC2, SUV39H1, IGBP1, RTL8C, MXRA5, RPL36A, FUNDC1, DUSP9, VSIG1, HCFC1, TCEAL5, DKC1, SCML1, PJA1, RBBP7, GPRASP2, APOO, PRKX, PHF6, ATG4A, YIPF6, SPIN2A, NAP1L2, USP51, MORC4, GYG2, PDZD11, RNF128, TCEAL8, XIAP, DCX, TRMT2B, ZMYM3, CD99, MSL3, HUWE1, BEX3, ARMCX2, RPA4, BEX2, CUL4B, XG, GPKOW, BCLAF3, TCEAL7, APEX2, ARHGAP4, OTUD5, JADE3, SLC25A43, ABCD1, MTM1, NALF2, SLC25A5, SLC25A6, MAP3K15, AKAP14, TMSB4X, PRAF2, FAAH2, SYAP1, SPIN4, ARMCX5, SLC38A5, PCYT1B, WNK3, MBNL3, TRO, USP11, MAGED2, NDUFA1, TCEAL3, PORCN, DLG3, IRS4, CHRDL1, MID1, CMC4, PTCHD1, TCEAL1, TCEAL4, DCAF12L1, MAOB, GPR82, ZDHHC9, ZDHHC15, RPL39, COL4A6, MAGIX, MSN, RBMX, LDOC1, ZCCHC18, IQSEC2, BRWD3, SLC6A8, NKRF, GPC3, AP1S2, STEEP1, UPRT, LPAR4, SLITRK4, RPS4X, NLGN3, RNF113A, EMD, RPGR, PDK3, TNMD, CD99L2, CLTRN, ITM2A, GLA, FOXO4, TSPAN7, NUDT10, UBE2A, PRRG1, RAP2C, IKBKG, DIAPH2, SMIM10, ACOT9, TAB3, NUP62CL, PGK1, ATP6AP1, CDK16, ARAF, OGT, GPRASP1, FAM120C, CSTF2, FAM199X, FTSJ1, NEXMIF, SPIN2B, NAA10, PPP1R3F, ELF4, APOOL, PRDX4, MAGEA4, FUNDC2, BCOR, MTMR8, KLHL4, RAB39B, ZC4H2, SH3KBP1, INTS6L, KDM6A, CDKL5, UBL4A, ZNF75D, ZC3H12B, GPC4, ABCB7, PLP2, MCF2, USP9X, VBP1, UBA1, MAGEH1, GDPD2, NDP, GCNA, CHM, OCRL, SYN1, SLC16A2, ZNF449, RAB9A, STAG2, IDH3G, CENPI, PCSK1N, ATP6AP2, VMA21, FRMPD4, YY2, ARMCX4, HEPH, TAF7L, TAF9B, SMS, SMIM10L2B, NUDT11, EDA, HSD17B10, ZNF157, EDA2R, DACH2, PPP2R3B, MAP7D3, RTL8A, ASB9, MAP7D2, NHSL2, GNL3L, CETN2, MOSPD1, ZNF280C, GABRQ, AKAP17A, F8A1, PLXNA3, PUDP, CITED1, RBM3, F8A3, HDAC6, CASK, NHS, ERAS, GABRE, DHRSX, UBQLN2, TMEM35A, RAI2, HMGN5, PSMD10, AIFM1, SLC25A14, FRMPD3, KCND1, TMEM185A, TCEAL9, ENOX2, TENM1, ZFX, TFE3, SAT1, EFHC2, TMSB15B, TSC22D3, UPF3B, SLC9A7, NSDHL, GPR173, CA5B, SH3BGRL, SOX3, HDX, ARMCX1, PHKA2, POU3F4, PGRMC1, RIBC1, CCDC160, PAGE4, SPRY3, HDAC8, ATP7A, ARHGEF6, TMEM164, KLHL15, ZIC3, KLHL13, DNASE1L1, ITGB1BP2, LAGE3, POLA1, GRIA3, GSPT2, VCX3B, ZBTB33, FGF13, PNMA3, VAMP7, LAS1L, MAGT1, GPM6B, ZNF630, TXLNG, REPS2, GPR143, STK26, SRPX, PHF8, TCEANC, PQBP1, MID2, MBTPS2, GK, BCORL1, AMMECR1, ZNF182, GABRA3, ZNF674, DDX3X, ARSD, CLCN4, SLC35A2, MED14, KCNE5, ATRX, KDM5C, TBC1D8B, GTPBP6, ZMAT1, BEX4, CCDC22, PHKA1, TSPAN6, KANTR, SHROOM2, PIN4, CDX4, DMD, CHST7, PNPLA4, EIF2S3, RBM41, PRICKLE3, GPRASP3, CACNA1F, TIMM17B, PDHA1, LHFPL1, AFF2, SMC1A, WWC3, FGF16, ASMTL, USP27X, FMR1, AR, CLCN5, ARMCX6, IDS, TIMM8A, ANOS1, MECP2, OPHN1, ERCC6L, RBMX2, ZNF41, ZRSR2, HPRT1, IL1RAPL2, NONO, KLF8, CENPVL3, MAGEE1, RAB9B, LAMP2, TRAPPC2, IRAK1, TBL1X, EIF1AX, CCDC120, PDZD4, TSR2, LRCH2, MTMR1, DOCK11, PIM2, KRABD4, SHROOM4, EFNB1, ZNF711, PNCK, PBDC1, TMEM31, ELK1, TMSB15A, MORF4L2, NDUFB11, ADGRG2, RLIM
Column: mmc4.xlsx-SE5-res-2C-X-linked_genes
Caption: is listed in the key resources table. The related statistical data is provided in **Table S3**  Table S3. Statistical data in scRNA-seq, related to Figures 1, 3, S2, and S5

Genes (487): FAM133A, TCEAL5, CHST7, LANCL3, FLNA, ARAF, FAM3A, ARHGEF9, SMS, SYN1, RRAGB, USP27X, ATP6AP2, MAP3K15, NLGN4X, AR, SRPX, GPRASP3, AMOT, TSPAN6, BCAP31, SOWAHD, SUV39H1, G6PD, HPRT1, PBDC1, TMEM35A, TIMM17B, FANCB, TMSB15A, TCEANC, TMEM185A, ZXDB, EDA, C1GALT1C1, IDH3G, TCEAL2, RBMX2, CHRDL1, GPC4, FGF13, COX7B, SMIM10L2B, CD99L2, CLCN4, CDK16, TMEM47, ZNF75D, APOO, LHFPL1, HAUS7, SCML2, SOX3, SLC10A3, FRMPD3, PDHA1, F8, NUDT11, STS, ELK1, SYP, DHRSX, GK, MTM1, MAP7D2, F8A3, CXorf38, CITED1, EIF1AX, TSPAN7, OCRL, IGSF1, CETN2, RTL8A, RPL39, OFD1, ARMCX6, PLP1, PRKX, CCDC22, DMD, MBTPS2, ARMCX3, RPL36A, NONO, VCF2, TENM1, HCCS, ABCB7, FMR1, PNCK, AMER1, IRS4, RENBP, IGBP1, PIGA, MID1IP1, TRMT2B, SNX12, RNF113A, PIR, RPL10, GPC3, NAA10, RTL8C, ZC4H2, RBM41, ZDHHC9, MAGIX, USP11, PCYT1B, SHROOM4, CNKSR2, RPS4X, STAG2, BRWD3, PDK3, ZCCHC12, ZMAT1, MAGED1, GABRE, UPRT, ZRSR2, SAT1, SH3BGRL, GDI1, ATP11C, MAGT1, TNMD, WDR13, TXLNG, LRCH2, FGD1, MECP2, REPS2, PNMA6A, PIM2, USP9X, KCND1, SLC16A2, GLUD2, RPGR, GRIPAP1, SLC25A5, CLTRN, PRDX4, EMD, TMEM31, CLCN5, ACOT9, HDAC8, NHS, TAF1, SERTM2, USP51, HSD17B10, RBM10, OPHN1, DCAF12L1, XIAP, TCEAL9, HCFC1, PCSK1N, CACNA1F, KLF8, DKC1, MAGEH1, MORF4L2, IL1RAPL2, ELF4, RIBC1, HDAC6, KANTR, VBP1, HS6ST2, RAB39B, AKAP17A, L1CAM, PRAF2, PHKA2, CCDC160, APOOL, FAM50A, APEX2, BCORL1, NXT2, VSIG1, ZDHHC15, GPRASP1, CSF2RA, LPAR4, F8A1, COL4A6, ZNF280C, SLC7A3, AIFM1, SLC25A6, GCNA, GEMIN8, FTSJ1, ASB9, KDM5C, TBL1X, PHF8, UPF3B, MAGEA4, ATP6AP1, TBC1D25, RPA4, CCDC120, NRK, NALF2, FAM120C, TAB3, ZNF674, KRABD4, NUDT10, PRRG3, MAGEB2, IL13RA1, SLC38A5, MTMR1, SLC9A6, ERAS, WNK3, MBNL3, GTPBP6, UBQLN2, TCEAL7, ZNF157, NHSL2, RTL8B, ZNF41, ENOX2, HTATSF1, CENPI, KLHL15, CCNQ, ZBTB33, UBL4A, RTL5, GPR173, EDA2R, ITGB1BP2, LAGE3, SPIN4, THOC2, TSC22D3, IKBKG, ATG4A, ZFX, RNF128, SLITRK4, PLCXD1, HUWE1, TCEAL1, ALG13, TRAPPC2, ARMCX4, SPRY3, TIMP1, TCEAL8, MSL3, RLIM, YIPF6, EFNB1, PDZD11, GRIA3, NLGN3, UBA1, MMGT1, IRAK1, ASMTL, FRMPD4, PABPC5, FUNDC1, NDUFB11, EIF2S3, NAP1L2, PLXNA3, SLC25A14, PORCN, HMGN5, TBC1D8B, RAB33A, BCOR, NKRF, PPP1R3F, CHM, HEPH, MID2, SMIM10, XK, PDZD4, ZCCHC18, MSN, LAMP2, TCEAL3, ZXDA, GDPD2, DCX, ACSL4, CA5B, MED14, TMSB4X, SPIN3, ITM2A, ARMCX5, PRPS2, SPIN2B, PTCHD1, MCF2, ARMCX2, RP2, PRICKLE3, PCDH19, FAAH2, STK26, WDR45, PNPLA4, ZNF185, PNMA3, RAB9A, UTP14A, RAI2, CUL4B, ATRX, TCEAL4, LAS1L, YY2, MAP7D3, KDM6A, ZNF449, SPIN2A, GPRASP2, SLC25A53, CASK, TRO, PAK3, NBDY, POU3F4, GPR143, OGT, SYAP1, TMEM187, RPS6KA6, COL4A5, DACH2, PQBP1, DOCK11, NSDHL, PJA1, RBBP7, TMLHE, GPKOW, PSMD10, VAMP7, GPM6B, GPR82, FGF16, GNL3L, MAGED2, AP1S2, RBMX, ZNF182, NUP62CL, CDX4, BEX1, ERCC6L, ZNF711, NAP1L3, MOSPD1, BRCC3, VMA21, PLS3, MED12, TFE3, ARSD, DDX3X, ZMYM3, GSPT2, HMGB3, BEX3, RGN, POLA1, DNASE1L1, ZIC3, DCAF12L2, ABCD1, MAOA, MTMR8, HNRNPH2, IQSEC2, PPP2R3B, IDS, EGFL6, MAGEE1, TSPYL2, BCLAF3, PHF6, MCTS1, ATP7A, JADE3, DIAPH2, HTR2C, SSR4, ADGRG2, BEX5, AFF2, MID1, GABRQ, EBP, PRRG1, GABRA3, FOXO4, HDX, FUNDC2, PHKA1, LDOC1, KCNE5, CSTF2, PGRMC1, OTUD5, PGK1, SLC6A8, TAF9B, SMARCA1, FHL1, SMC1A, SHROOM2, ZNF81, TMSB15B, STEEP1, TSR2, WWC3, GYG2, MORC4, ZBED1, SCML1, WDR44, RAP2C, ARHGEF6, ZNF275, CAPN6, DYNLT3, SMIM10L2A, TIMM8A, AMMECR1, SLC35A2, ARHGAP4, ANOS1, GLA, EFHC2, CTPS2, DUSP9, RAB9B, RBM3, PUDP, GRPR, CENPVL3, CDKL5, MXRA5, NKAP, DLG3, FAM199X, CD99, UXT, KIF4A, SH3KBP1, TMEM164, KLHL4, UBE2A, MOSPD2, ARMCX1, KLHL13, MPP1, NDUFA1, INTS6L, PLP2, PIN4, PRPS1, SLC25A43, PCDH11X, SLC9A7, RPS6KA3, BEX2, BEX4
Column: mmc4.xlsx-SE5-res-4C-X-linked_genes
Caption: is listed in the key resources table. The related statistical data is provided in **Table S3**  Table S3. Statistical data in scRNA-seq, related to Figures 1, 3, S2, and S5

Genes (94): NHSL2, NDUFA1, NONO, TMEM47, LAGE3, PDHA1, SSR4, DDX3X, FAM50A, MAGED1, ARMCX3, YIPF6, TIMP1, VBP1, NAP1L3, PIN4, MORF4L2, PDZD11, BEX2, HSD17B10, PRAF2, FUNDC2, ATP6AP1, USP11, IDS, SMS, BEX5, RBM3, RAB9A, TCEAL4, FHL1, HNRNPH2, PGRMC1, EIF2S3, UBE2A, SLC25A6, RBMX, CETN2, GPM6B, TCEAL7, SH3BGRL, PGK1, EMD, ATP6AP2, NAA10, LDOC1, BEX4, TSPAN6, TCEAL2, PCSK1N, SLC25A5, EFNB1, SYAP1, PRDX4, RBBP7, IDH3G, MAGED2, TMSB4X, CD99, SAT1, MAGEH1, LAMP2, RBMX2, RPL36A, COX7B, DYNLT3, TCEAL3, EIF1AX, NDUFB11, IGBP1, ATRX, MCTS1, WDR13, FUNDC1, AP1S2, DKC1, ARMCX1, TSPAN7, RPS4X, RPL39, HTATSF1, NKAP, TCEAL8, BCAP31, RPL10, GDI1, PQBP1, HMGB3, CDK16, PSMD10, UXT, DCX, TIMM17B, BEX1
Column: mmc4.xlsx-HUES66_RG_c8-X-linked_genes
Caption: is listed in the key resources table. The related statistical data is provided in **Table S3**  Table S3. Statistical data in scRNA-seq, related to Figures 1, 3, S2, and S5

Genes (187): CASK, RBBP7, MSN, OPHN1, ARMCX2, WDR45, GPKOW, UPF3B, GDI1, GTPBP6, MOSPD1, NDP, NHSL2, UXT, EMD, PCSK1N, HCCS, ZC4H2, GPRASP2, TSPAN7, NDUFA1, NONO, RPL10, APOO, DHRSX, VMA21, TMSB15A, BEX2, PRDX4, RPL36A, ATRX, ACOT9, TCEAL8, CD99L2, FAM199X, LAMP2, LAS1L, UBA1, BEX5, PJA1, ZFX, GPM6B, SSR4, EFNB1, PLS3, RRAGB, MID1, C1GALT1C1, TSC22D3, FMR1, TCEAL7, SMARCA1, SMC1A, STAG2, ALG13, XIAP, CETN2, SYP, MAGED1, ELK1, PDZD11, HTATSF1, ZNF711, HMGB3, BCAP31, TSPYL2, SLC25A5, USP9X, ATP6AP1, ARX, NLGN4X, NUDT11, MID1IP1, GRIPAP1, G6PD, PSMD10, RNF113A, TIMP1, TMEM47, COX7B, RPL39, SMS, MAGED2, TCEAL3, SPIN2B, ZMAT1, MORF4L2, GEMIN8, TMSB4X, ARHGEF9, VCF2, SAT1, BEX1, TRAPPC2, RBM3, SLC25A6, ATP6AP2, CDK16, TCEAL1, RAB9A, PBDC1, WDR13, HMGN5, RBM10, PCDH11X, VBP1, AKAP17A, ARMCX3, CD99, ARMCX5, IDH3G, SNX12, TCEAL2, EIF1AX, SH3BGRL, MCTS1, GPC4, USP11, THOC2, SH3KBP1, LAGE3, RPS4X, MSL3, TSPAN6, LDOC1, PAK3, PQBP1, TCEAL4, DKC1, NAP1L3, HSD17B10, IGBP1, NDUFB11, NXT2, FAM3A, DDX3X, FUNDC2, FLNA, ZBED1, UBL4A, IDS, PGRMC1, ASMTL, TIMM17B, FAM50A, PHF6, YIPF6, AIFM1, PRPS1, GSPT2, FHL1, PGK1, BEX4, PIN4, RAP2C, EBP, TSR2, PDHA1, PLP1, ABCB7, MAGEH1, UBE2A, CITED1, DCX, HPRT1, COL4A6, UBQLN2, SCML1, NAA10, PRAF2, RBMX2, SYAP1, AP1S2, HNRNPH2, COL4A5, ARMCX6, EIF2S3, SLC25A14, HDAC8, NKAP, SOX3, RLIM, LPAR4, TAF9B, FUNDC1, ARMCX1, RBMX
Column: mmc4.xlsx-HUES66_RG_IPC_c5-X-linked_genes
Caption: is listed in the key resources table. The related statistical data is provided in **Table S3**  Table S3. Statistical data in scRNA-seq, related to Figures 1, 3, S2, and S5

Genes (166): UBL4A, XIAP, APOO, MSN, MOSPD1, NAA10, ARX, HTATSF1, TSR2, PLP2, AP1S2, ACOT9, NONO, MECP2, GDI1, PSMD10, RRAGB, AIFM1, GRIPAP1, HSD17B10, RBMX, RLIM, ATP6AP1, PQBP1, EMD, ARMCX6, ATP6AP2, ASMTL, ELK1, GPC4, PGRMC1, SSR4, TCEAL3, MAGED1, SOX3, PHF6, EBP, SMS, OFD1, TCEAL2, UBQLN2, PJA1, PIN4, RPL39, MAGEH1, GSPT2, UPF3B, SCML1, RPL10, GPM6B, PRKX, BEX4, WDR45, NAP1L3, TXLNG, PGK1, RNF113A, EIF1AX, GPKOW, BEX5, CETN2, HMGB3, FHL1, TSPAN7, LAGE3, TCEAL8, EIF2S3, RBMX2, VMA21, TMSB15A, ATRX, C1GALT1C1, NDUFA1, SLC25A5, EFNB1, MID1IP1, HMGN5, NKAP, RBM3, UXT, FLNA, TAF9B, CD99, THOC2, HPRT1, GLA, SYAP1, PRDX4, MAGED2, LAS1L, TMSB4X, COX7B, SLC25A14, IDH3G, MID1, PRPS2, TCEAL1, TIMP1, IGBP1, PRAF2, CASK, BCAP31, DCX, SLC25A6, PDZD11, LDOC1, TSPAN6, RPL36A, PDHA1, VBP1, BEX2, CDK16, PCSK1N, MCTS1, HNRNPH2, VCF2, PAK3, NDUFB11, USP9X, FMR1, STAG2, PBDC1, UBA1, IDS, HDAC8, FAM50A, FUNDC2, NUDT11, SAT1, KIF4A, DYNLT3, LPAR4, MORF4L2, USP11, G6PD, PRPS1, DKC1, CITED1, LAMP2, ARMCX3, SMARCA1, TCEAL4, MAGT1, FUNDC1, SYP, YIPF6, RAB33A, NHSL2, RAB9A, RBBP7, DDX3X, ZNF711, DHRSX, UBE2A, TIMM17B, WDR13, RBM10, SMC1A, SNX12, GPRASP2, TMEM47, ARMCX1, SH3BGRL, TCEAL7, BEX1, RPS4X
Column: mmc4.xlsx-HUES66_IPC_c7-X-linked_genes
Caption: is listed in the key resources table. The related statistical data is provided in **Table S3**  Table S3. Statistical data in scRNA-seq, related to Figures 1, 3, S2, and S5

Genes (35): MAGED2, PCSK1N, TMSB4X, GDI1, HMGB3, TCEAL4, PGK1, MAGED1, SSR4, TMSB15A, EIF1AX, RPL10, RPS4X, AP1S2, NDUFB11, SLC25A5, NONO, VBP1, NDUFA1, TCEAL8, BEX1, SLC25A6, ATRX, BEX2, MORF4L2, RPL36A, RPL39, RBMX, DCX, COX7B, USP11, RBM3, ATP6AP2, GPM6B, BEX4
Column: mmc4.xlsx-HUES66_IPC_Neuron_c12-X-linked_genes
Caption: is listed in the key resources table. The related statistical data is provided in **Table S3**  Table S3. Statistical data in scRNA-seq, related to Figures 1, 3, S2, and S5

Genes (74): SLC25A5, RBMX, SYAP1, PBDC1, MAGED2, PDZD11, NAP1L3, EIF1AX, LAGE3, TCEAL4, TMSB15A, BCAP31, PCSK1N, TCEAL3, TCEAL1, PGRMC1, RPS4X, RNF113A, RBM3, RAB33A, BEX5, FHL1, DCX, HNRNPH2, GPM6B, FUNDC1, CETN2, SAT1, NDUFA1, GDI1, BEX4, MAGEH1, TSPAN7, MAGED1, PRDX4, COX7B, TCEAL7, RPL36A, RPL39, PQBP1, NUDT11, ATP6AP2, EBP, IGBP1, SLC25A6, SMS, PGK1, TCEAL8, ARMCX6, MCTS1, BEX1, HSD17B10, ARMCX1, PIN4, BEX2, UXT, PDHA1, MORF4L2, PSMD10, VBP1, HMGB3, TMSB4X, CDK16, SSR4, RPL10, USP11, TIMM17B, UBE2A, HTATSF1, UBQLN2, ARMCX3, FUNDC2, TCEAL2, NDUFB11
Column: mmc4.xlsx-HUES66_Ex_NeuroD2_c10-X-linked_genes
Caption: is listed in the key resources table. The related statistical data is provided in **Table S3**  Table S3. Statistical data in scRNA-seq, related to Figures 1, 3, S2, and S5

Genes (267): WDR13, UPF3B, GRIPAP1, KDM5C, BEX2, PLP2, TSPYL2, FRMPD4, NAP1L3, DKC1, COX7B, TIMM8A, VBP1, GPM6B, PDZD11, WDR44, EIF1AX, GTPBP6, PRAF2, TIMM17B, RLIM, GEMIN8, BEX4, SPIN2B, FGF13, ARMCX6, ARHGEF9, TSC22D3, OCRL, FMR1, DHRSX, PCDH19, VMA21, TAF1, LAMP2, AKAP14, RBMX2, GPR82, SLC25A5, RAB39B, CXorf38, ABCB7, NUDT10, WDR45, SLITRK2, TSR2, DACH2, NLGN4X, UPRT, RAP2C, CHM, AKAP17A, SMS, MAGEE1, NDUFB11, PIN4, ATG4A, RAI2, YIPF6, ARMCX1, IGBP1, PRPS1, MOSPD1, RBMX, FTSJ1, OTUD5, DDX3X, NHSL2, VAMP7, HCFC1, ARMCX3, CSTF2, OGT, MAGEH1, IKBKG, TSPAN6, DYNLT3, BCAP31, VCF2, NDUFA1, ZBTB33, PGK1, GPR173, MSL3, CD99L2, TRAPPC2, HSD17B10, CDKL5, FAM3A, PHF6, ARMCX2, GPRASP2, TMSB4X, ATP11C, SLC16A2, HMGB3, SMARCA1, SLC25A14, SNX12, SH3BGRL, ZDHHC9, PRKX, KRABD4, CASK, HUWE1, RAB33A, GLRA2, DMD, SSR4, LAGE3, RBBP7, TCEAL7, MED14, MECP2, TCEAL1, NKAP, PAK3, SH3KBP1, FUNDC1, TSPAN7, DCX, BRCC3, TAB3, SLC25A6, TCEAL4, MMGT1, ALG13, TXLNG, TCEAL8, NKRF, C1GALT1C1, EBP, PIM2, ZC4H2, PLP1, NAP1L2, TCEAL2, PLCXD1, STAG2, TBC1D25, APOO, MCTS1, FHL1, NSDHL, TCEAL3, PSMD10, CNKSR2, RBM41, XIAP, FAM199X, MORF4L2, PBDC1, FAM50A, NUDT11, MPP1, NAA10, AIFM1, PRDX4, OFD1, RBM10, HDX, PJA1, EIF2S3, RAB9B, NONO, WNK3, GDI1, PQBP1, HCCS, G6PD, HDAC6, GPRASP3, DLG3, SLC9A6, AFF2, RPL39, UBE2A, BEX5, PUDP, TMSB15A, ZMYM3, CETN2, FUNDC2, ZCCHC18, EMD, PDHA1, RRAGB, PNCK, PNMA6A, SAT1, BRWD3, ATP6AP2, PPEF1, CUL4B, LAS1L, PCDH11X, IDS, TMSB15B, PRPS2, SYN1, ZCCHC12, NLGN3, MAGED1, GRIA3, SCML1, EFNB1, ASMTL, RAB9A, APOOL, THOC2, SLC35A2, TCEAL5, TMEM185A, TMLHE, ZRSR2, PLXNA3, SYAP1, GLA, OPHN1, ACSL4, PDZD4, MAGED2, ZFX, MID1IP1, GPKOW, ATRX, SLITRK4, RPL10, RPS4X, RNF113A, CD99, RBM3, HPRT1, TAF9B, PCSK1N, PPP1R3F, UBL4A, UBA1, GSPT2, MID1, LRCH2, L1CAM, HNRNPH2, UXT, PORCN, BEX1, SMC1A, ATP6AP1, ZBED1, UBQLN2, TRO, USP9X, CLCN4, ELK1, HDAC8, AP1S2, ZNF711, TMEM47, CDK16, PGRMC1, HTATSF1, USP11, IDH3G, ARMCX5, RPL36A, SYP, LDOC1
Column: mmc4.xlsx-HUES66_Ex_SATB2_c1_c4_c9-X-linked_genes
Caption: is listed in the key resources table. The related statistical data is provided in **Table S3**  Table S3. Statistical data in scRNA-seq, related to Figures 1, 3, S2, and S5

Genes (291): GRIPAP1, GTPBP6, WDR44, PRKX, RBMX, UPF3B, PNCK, TMEM187, VCF2, DIAPH2, PDZD11, ARHGEF9, NAP1L3, NLGN3, ATG4A, ZRSR2, NKAP, TSPYL2, DMD, TCEAL3, EIF2S3, ARMCX6, SLC35A2, RAB9B, GLA, EMD, KRABD4, NUDT10, PIM2, HPRT1, CSTF2, IKBKG, PRPS2, AP1S2, WDR13, ATP7A, HDAC6, PNPLA4, USP51, TCEAL1, TCEANC, RBM3, PLCXD1, PDHA1, GABRA3, SNX12, RPS6KA6, TMLHE, CUL4B, IDH3G, RLIM, ASMTL, RBMX2, TFE3, CHM, TCEAL5, OGT, TAB3, GPM6B, HDX, CHST7, MID1IP1, DKC1, PRPS1, WDR45, MBTPS2, TAF9B, DACH2, YIPF6, APOO, UBE2A, RPL39, SMS, TAF1, RRAGB, PQBP1, RBM10, PRDX4, RPS6KA3, GSPT2, FAM50A, SLC16A2, MCTS1, MAGED1, SSR4, MAGIX, DUSP9, RPL10, FMR1, CDKL5, DDX3X, ZBTB33, MSL3, PLXNA3, MMGT1, MCF2, HNRNPH2, TSPAN7, ZMAT1, CCDC22, ELK1, MAGEH1, SH3KBP1, PPEF1, EIF1AX, GPKOW, LRCH2, EBP, CASK, VAMP7, ZCCHC18, TSC22D3, RAB39B, FAM199X, TCEAL8, ATP11C, ARMCX2, PGRMC1, FLNA, SPIN2B, TRO, GEMIN8, PCDH19, ATP6AP1, APOOL, ZBED1, TCEAL7, IGBP1, SLC9A7, BEX2, PPP1R3F, FHL1, NKRF, LAGE3, TRMT2B, VMA21, MECP2, PGK1, CLCN4, NSDHL, HUWE1, TXLNG, TRAPPC2, MPP1, PJA1, ZCCHC12, ZNF182, HDAC8, MORF4L2, SLC25A14, FAM3A, BEX1, BRWD3, MAGED2, SMC1A, SYAP1, UBQLN2, TMSB15A, XIAP, PCSK1N, IDS, GLRA2, TCEAL2, CXorf38, CA5B, TSPAN6, HTATSF1, GDI1, CD99, ATRX, SAT1, C1GALT1C1, RPS4X, DCX, OFD1, PORCN, NUDT11, USP9X, PIN4, CDK16, MID1, G6PD, COX7B, ABCB7, BCOR, ARMCX1, MOSPD1, PIGA, ARMCX3, HMGN5, UXT, FAM133A, PRAF2, LDOC1, LAMP2, GPR82, SLC9A6, BRCC3, SCML1, FUNDC2, SLC25A6, TSR2, ZNF711, EFNB1, NAA10, AKAP17A, MAP7D2, NONO, L1CAM, ARMCX5, TMEM185A, ZNF41, NDP, BEX5, TIMM8A, KDM5C, ZDHHC9, PDZD4, DYNLT3, USP11, RENBP, ZFX, FGF13, RPL36A, ACSL4, SMARCA1, PUDP, AKAP14, TCEAL4, FGD1, UPRT, TIMM17B, RBM41, UBL4A, MAGEE1, PNMA3, RNF113A, NDUFA1, GPR173, GPRASP2, OPHN1, SH3BGRL, GRIA3, CD99L2, GPC4, ZMYM3, FUNDC1, HSD17B10, TBC1D25, HCCS, HCFC1, OCRL, AIFM1, PNMA6A, ZC4H2, THOC2, PAK3, CETN2, RAB9A, MOSPD2, RBBP7, BEX4, GPRASP3, WNK3, FTSJ1, PLP2, SLITRK4, LAS1L, NAP1L2, STAG2, ACOT9, SYTL4, PBDC1, HMGB3, SLC25A5, CNKSR2, RAP2C, ATP6AP2, NDUFB11, SYP, PSMD10, UBA1, NHSL2, ALG13, SYN1, TMSB4X, VBP1, PHF6, BCAP31, RAB33A, KLHL13
Column: mmc4.xlsx-HUES66_Ex_CTIP2_C3-X-linked_genes
Caption: is listed in the key resources table. The related statistical data is provided in **Table S3**  Table S3. Statistical data in scRNA-seq, related to Figures 1, 3, S2, and S5

Genes (138): AP1S2, HTATSF1, DDX3X, MCTS1, EFNB1, PJA1, CD99, NHSL2, NAP1L3, CDKL5, PRAF2, IDH3G, WDR13, HSD17B10, HMGB3, EIF1AX, UXT, NAA10, PQBP1, PCSK1N, RRAGB, ARHGEF9, SAT1, FHL1, TCEAL3, ZNF711, ASMTL, UBL4A, STAG2, EMD, SSR4, PSMD10, SNX12, TCEAL4, DYNLT3, PGRMC1, SLITRK4, ATP6AP2, FGF13, BEX2, RNF113A, PRPS1, SCML1, ATP6AP1, TCEAL8, TSPAN7, SYP, FUNDC2, PIN4, TMSB15A, NDUFB11, RBMX, FTSJ1, TCEAL7, MAGED1, TCEAL1, APOO, LDOC1, FUNDC1, BCAP31, TRAPPC2, EBP, ATRX, SMS, RPS4X, BEX5, RPL36A, NKAP, ARMCX6, ELK1, ARMCX2, RBM10, EIF2S3, TSPYL2, COX7B, GDI1, SH3KBP1, SLC35A2, UBA1, ZC4H2, MAGEH1, RPL39, PRDX4, RAB39B, MECP2, PGK1, TIMM17B, HPRT1, ARMCX5, SYAP1, LAGE3, USP11, DKC1, TXLNG, RBMX2, NDUFA1, UPF3B, IGBP1, ARMCX3, CDK16, RBM3, RPL10, UBQLN2, SLC25A5, SH3BGRL, GPM6B, SLC25A6, MOSPD1, DCX, NUDT11, NONO, TSR2, CETN2, RBBP7, THOC2, GSPT2, UBE2A, VBP1, CASK, PDHA1, TCEAL2, PAK3, ARMCX1, TBC1D25, VAMP7, BEX1, BEX4, AKAP17A, FAM50A, IDS, RAB33A, HNRNPH2, MAGED2, TMSB4X, YIPF6, MORF4L2, SYN1, PDZD11
Column: mmc4.xlsx-HUES66_Ex_CCNI_C2-X-linked_genes
Caption: is listed in the key resources table. The related statistical data is provided in **Table S3**  Table S3. Statistical data in scRNA-seq, related to Figures 1, 3, S2, and S5

Genes (6): C5, C6, C4A, C3, C7, C2
Column: mmc4.xlsx-Adult_Adrenal_Gland_3-clusters; mmc4.xlsx-Adult_Transverse_Colon_2-1-clusters; mmc4.xlsx-Adult_Epityphlon_1-clusters; mmc4.xlsx-Adult_Heart_2-clusters; mmc4.xlsx-Adult_Pancreas_1-clusters; and 9 more
Caption: is listed in the key resources table. The related statistical data is provided in **Table S3**  Table S3. Statistical data in scRNA-seq, related to Figures 1, 3, S2, and S5

Genes (61): SMS, VSIG4, ATP6AP1, PDHA1, ATP6AP2, ITM2A, CD99, RPL36A, SSR4, TMSB4X, BCAP31, MORF4L2, EIF1AX, F8, GLA, TSPAN7, DDX3X, BEX3, IRAK1, TIMM17B, MSN, NDUFA1, NDUFB11, RGN, FUNDC2, SLC25A5, FLNA, PLP2, RBM3, PGK1, CYBB, SAT1, MID1IP1, TIMP1, COX7B, TCEAL8, UBA1, MAGED2, LAMP2, RPL39, TSC22D3, PRDX4, MPP1, IL13RA1, CETN2, AP1S2, SLC25A6, RPL10, EBP, TCEAL9, SH3BGRL, UXT, NONO, IDH3G, TCEAL4, SYAP1, PGRMC1, RPS4X, RBBP7, GPR34, RBMX
Column: mmc4.xlsx-Adult_Adrenal_Gland_3-X-linked_Genes
Caption: is listed in the key resources table. The related statistical data is provided in **Table S3**  Table S3. Statistical data in scRNA-seq, related to Figures 1, 3, S2, and S5

Genes (7): C7, C3, C6, C4A, C9, C5, C2
Column: mmc4.xlsx-Adult_Bladder_2-clusters; mmc4.xlsx-Adult_Ascending_Colon_1-clusters; mmc4.xlsx-Adult_Sigmoid_Colon_1-clusters; mmc4.xlsx-Adult_Transverse_Colon_2-2-clusters; mmc4.xlsx-Adult_Liver_4-2-clusters; and 7 more
Caption: is listed in the key resources table. The related statistical data is provided in **Table S3**  Table S3. Statistical data in scRNA-seq, related to Figures 1, 3, S2, and S5

Genes (113): ATP11C, GPC3, UXT, USP9X, FHL1, CETN2, ZXDB, VCF2, F8, MXRA5, SLC6A8, UBE2A, RPGR, MSN, PSMD10, COL4A6, IDS, XIAP, TCEAL1, UBA1, DDX3X, KDM6A, HMGB3, YIPF6, SRPX2, PGK1, IGBP1, RLIM, LAMP2, C1GALT1C1, PRPS2, ATP6AP2, PDHA1, USP11, TSPAN6, TSC22D3, PIGA, STAG2, FLNA, MAOA, CLIC2, NDUFB11, THOC2, RPS6KA3, MORF4L2, RBM3, ITM2A, NONO, RNF128, MAGED2, UBQLN2, FUNDC1, RPL36A, EIF1AX, SH3BGRL, PGRMC1, ATRX, ARSD, EMD, TMSB4X, TCEAL4, ACSL4, SYAP1, PRAF2, SAT1, EIF2S3, RPL10, IL13RA1, GDI1, RPS4X, SLC25A5, NDUFA1, BCAP31, SMARCA1, BEX4, BGN, OGT, MED14, MBNL3, SCML1, TCEAL9, CD99, MID1, COL4A5, BEX3, SRPX, RBBP7, COX7B, PLS3, PLP2, TIMP1, VBP1, RPL39, DYNLT3, FUNDC2, MCTS1, BEX2, SLC25A6, MAGT1, HUWE1, PIR, HNRNPH2, HSD17B10, RBMX, ALG13, PIN4, SSR4, TCEAL8, ARMCX3, TSPAN7, ATP6AP1, AP1S2, DIAPH2
Column: mmc4.xlsx-Adult_Bladder_2-X-linked_Genes
Caption: is listed in the key resources table. The related statistical data is provided in **Table S3**  Table S3. Statistical data in scRNA-seq, related to Figures 1, 3, S2, and S5

Genes (5): C4A, C2, C3, C5, C7
Column: mmc4.xlsx-Adult_Bone_Marrow_1-clusters; mmc4.xlsx-Neonatal_Adrenal_Gland_1-2-clusters
Caption: is listed in the key resources table. The related statistical data is provided in **Table S3**  Table S3. Statistical data in scRNA-seq, related to Figures 1, 3, S2, and S5

Genes (25): COX7B, NDUFB11, SAT1, SH3BGRL, RPL10, PLP2, NDUFA1, ITM2A, SSR4, TMSB4X, RBM3, IL2RG, ATP6AP2, BEX3, PDHA1, RPL39, RPL36A, RBMX, PGK1, SLC25A6, SLC25A5, FLNA, RPS4X, G6PD, UXT
Column: mmc4.xlsx-Adult_Bone_Marrow_1-X-linked_Genes
Caption: is listed in the key resources table. The related statistical data is provided in **Table S3**  Table S3. Statistical data in scRNA-seq, related to Figures 1, 3, S2, and S5

Genes (8): C2, C12orf57, C3, C7, C9, C6, C5, C4A
Column: mmc4.xlsx-Adult_Bone_Marrow_2-clusters; mmc4.xlsx-Adult_Cervix_1-clusters; mmc4.xlsx-Adult_Transverse_Colon_1-clusters; mmc4.xlsx-Adult_Fallopian_Tube_1-clusters; mmc4.xlsx-Adult_Uterus_1-clusters; and 8 more
Caption: is listed in the key resources table. The related statistical data is provided in **Table S3**  Table S3. Statistical data in scRNA-seq, related to Figures 1, 3, S2, and S5

Genes (191): HDAC8, IDH3G, IGBP1, KIF4A, STK26, PIN4, PGRMC1, EIF2S3, ATP6AP1, XIAP, AIFM1, SAT1, NDUFB11, TRAPPC2, PLCXD1, ZRSR2, APOO, ACSL4, PNPLA4, MID1IP1, SMIM10, PUDP, NXT2, FLNA, CYBB, ALAS2, BRCC3, MAGED2, PSMD10, BEX3, GATA1, TCEAL3, WAS, AMMECR1, MSL3, MSN, DDX3X, MED12, TSR2, PDZD11, UBA1, TIMM17B, SYAP1, TCEAL4, SCML2, YIPF6, ATRX, EIF1AX, GEMIN8, PDHA1, PDK3, EBP, MAGED1, PRAF2, OFD1, HMGB3, RPS6KA3, RBM3, BTK, IL2RG, RBMX, ATG4A, HPRT1, PRKX, PBDC1, PRDX4, NSDHL, REPS2, TIMP1, HUWE1, NKAP, WDR45, RBMX2, KDM5C, MAP7D3, THOC2, UBE2A, PLP2, FTSJ1, DOCK11, MCTS1, MECP2, RLIM, FUNDC2, SLC38A5, SLC6A8, NONO, TIMM8A, FAM3A, LAMP2, PQBP1, FUNDC1, DKC1, PRPS1, HNRNPH2, UPF3B, AP1S2, IRAK1, RP2, TMSB4X, SH3KBP1, HTATSF1, RPS4X, HMGN5, RBBP7, MOSPD1, HSD17B10, UXT, SMC1A, MORF4L2, RPL39, BCAP31, VBP1, SPIN4, MED14, NDUFA1, RNF113A, DHRSX, TCEAL9, ALG13, ACOT9, VMA21, CFP, CSF2RA, CETN2, LAS1L, OGT, MAGT1, BEX1, G6PD, INTS6L, TXLNG, GLA, ARMCX3, MPP1, SUV39H1, PGK1, HCCS, TSC22D3, FMR1, USP9X, P2RY8, COX7B, SNX12, ARSD, EMD, SLC25A5, ATP6AP2, PHF6, ARHGEF6, UTP14A, DYNLT3, SLC35A2, RPL36A, STAG2, ATP7A, RPL10, POLA1, HCFC1, RAB9A, FANCB, PIR, CTPS2, PRPS2, ITM2A, APEX2, SH3BGRL, ABCB7, C1GALT1C1, SMS, VCF2, BEX4, CLCN4, ATP11C, GPKOW, CLIC2, RBM10, CSTF2, NAA10, ERCC6L, XK, SPIN2B, SSR4, TCEAL8, CD99, SLC25A6, UBL4A, LAGE3, KDM6A, FAM50A, VAMP7
Column: mmc4.xlsx-Adult_Bone_Marrow_2-X-linked_Genes
Caption: is listed in the key resources table. The related statistical data is provided in **Table S3**  Table S3. Statistical data in scRNA-seq, related to Figures 1, 3, S2, and S5

Genes (10): C2, C5, C3, C9, SUPT20H, C7, C12orf57, C6, PLAC8, C4A
Column: mmc4.xlsx-Adult_Cerebellum_1-clusters; mmc4.xlsx-Fetal_Pancreas_2-clusters
Caption: is listed in the key resources table. The related statistical data is provided in **Table S3**  Table S3. Statistical data in scRNA-seq, related to Figures 1, 3, S2, and S5

Genes (210): RBM10, APOOL, CSF2RA, RPL10, PGK1, SNX12, STAG2, ALG13, MAGEH1, SLITRK2, LPAR4, SLC38A5, KLHL4, ZNF711, MMGT1, FAM199X, XIAP, SLC6A8, IDS, CUL4B, RAB33A, PLP1, PCSK1N, ARHGAP4, TCEAL1, ACOT9, KCNE5, APOO, VBP1, GPR34, SYP, COL4A5, FMR1, RBM3, TMSB4X, LAGE3, RPL39, WWC3, MPP1, PUDP, TRO, DDX3X, BCOR, VMA21, HNRNPH2, UPF3B, BEX2, PJA1, HEPH, RPL36A, PQBP1, ZMAT1, TSR2, BCAP31, KDM5C, CD99, RENBP, TCEAL5, PPP1R3F, NAA10, VSIG4, RBMX2, RGN, YIPF6, PDHA1, MED12, PRDX4, SMARCA1, TSC22D3, G6PD, UBE2A, RBBP7, TSPYL2, PSMD10, OFD1, VAMP7, FUNDC2, TCEAL2, BEX5, NDUFB11, APLN, PHF6, BEX1, CLCN4, GPKOW, HUWE1, SMS, MAGT1, CD99L2, TIMP1, NKAP, IDH3G, PIR, ARAF, NSDHL, RAB39B, PIN4, TSPAN7, SLC25A6, UBA1, ZDHHC9, SRPX, CHRDL1, USP11, GLA, AP1S2, TAF9B, GDI1, EBP, SLC9A6, WDR13, SAT1, LAS1L, WAS, ATRX, FTSJ1, C1GALT1C1, RPS4X, UXT, REPS2, GRIPAP1, FAM50A, TIMM17B, SH3BGRL, COX7B, MAGEE1, MCTS1, FHL1, MORF4L2, KDM6A, EIF2S3, ZMYM3, SLC25A5, BEX4, CYBB, SSR4, ATP6AP1, TMEM47, NLGN4X, USP9X, CETN2, ITM2A, MTM1, ATP6AP2, PRPS1, MECP2, TCEAL3, HDAC6, PRRG1, ARMCX4, BEX3, HCFC1, VCF2, MAGED2, FAM120C, GRIA3, CDK16, PRAF2, PGRMC1, FAM3A, SHROOM4, ASMTL, OGT, NLGN3, MOSPD2, MBTPS2, RAB9A, SMC1A, OTUD5, TCEAL8, HSD17B10, LAMP2, IL13RA1, PCYT1B, TCEAL7, TSPAN6, NAP1L3, GPM6B, TLR7, SH3KBP1, MAGED1, LDOC1, MID1IP1, WDR44, RNF113A, UBQLN2, HTATSF1, RBMX, SYAP1, GJB1, ACSL4, NONO, TCEAL4, FUNDC1, ARMCX3, EIF1AX, MSN, MED14, IGBP1, RAP2C, PLS3, NDP, DYNLT3, THOC2, WDR45, EMD, RLIM, NDUFA1, PDZD11, TCEAL9
Column: mmc4.xlsx-Adult_Cerebellum_1-X-linked_Genes
Caption: is listed in the key resources table. The related statistical data is provided in **Table S3**  Table S3. Statistical data in scRNA-seq, related to Figures 1, 3, S2, and S5

Genes (91): OGT, TCEAL1, STAG2, PGRMC1, RPL39, BCOR, SLC25A5, NUDT11, SH3BGRL, BCAP31, NDUFA1, CETN2, TIMP1, DKC1, EIF2S3, VMA21, ARMCX1, FHL1, SCML1, BGN, IDS, TCEAL9, HNRNPH2, TCEAL7, LAMP2, ITM2A, SLC25A6, AP1S2, PLS3, SAT1, MORF4L2, BEX2, UBQLN2, UBE2A, GLA, RPS6KA3, TCEAL4, EMD, DYNLT3, FAM199X, UXT, TSC22D3, TMSB4X, RBM3, RPL10, HUWE1, ZFX, CD99, KLHL15, PRDX4, KDM6A, FLNA, TFE3, SSR4, RBBP7, USP9X, ATP6AP2, COL4A5, PLP2, EIF1AX, MSN, SYAP1, COX7B, SMS, TMEM47, RPS4X, FMR1, EFNB1, ATRX, PGK1, TSPAN7, SMARCA1, TXLNG, CHST7, DDX3X, ACSL4, RLIM, MECP2, NDUFB11, TSPYL2, CLIC2, PRPS1, RP2, XIAP, BEX3, FUNDC2, NONO, ARMCX3, RPL36A, PRPS2, RBMX
Column: mmc4.xlsx-Adult_Cervix_1-X-linked_Genes
Caption: is listed in the key resources table. The related statistical data is provided in **Table S3**  Table S3. Statistical data in scRNA-seq, related to Figures 1, 3, S2, and S5

Paper: PMC9795333 (part 4 of 6)
